Paper: PMC8653542
Source: Rummagene, which extracts columns of genes from supplementary tables. Genes are given as human symbols even where the study used another organism, and not in the table's order.

Column: 12885_2021_9048_MOESM2_ESM.xlsx-Table_S2-Unnamed_0
Caption: cells clustered based primarily on their cell line identity (Fig. 1B and Supplementary Fig. **S1**)  Additional file 2: Supplementary Table 1. Cell Cycle Counts Across the Sequenced Single Cells. Supplementary Table 2. TF node comparison. Supplementary Table 3. Gene node comparison. Supplementary Table 4. GSEA Normalized Enrichment Scores. Supplementary Table 5. Connectivity Map results
Genes (259): KLF5, MXI1, ZBTB6, EPAS1, JUND, HLTF, VEZF1, BPTF, THAP1, STAT6, SOX9, E2F6, NR5A2, ATF1, TEAD2, ARNT, XBP1, HIF1A, KLF9, SOX13, E2F1, KLF16, TBX3, MEF2D, NFKB1, KLF13, HEY1, NR4A1, MESP1, TBX2, SP1, IRF3, FOXO1, NR2C2, E2F7, JUN, FOXM1, MAZ, JDP2, ZBTB4, FOXA1, CREB5, ZEB1, PITX1, RFX1, TGIF2, PBX3, REST, MBD2, BRCA1, SIX1, VDR, HIC2, LMX1B, NRF1, ZFHX3, TGIF1, ETV2, DDIT3, TEAD3, E2F3, SNAI2, TFEB, LHX6, E2F2, AHR, ELF1, FOXJ2, ZFX, NR2F6, SMAD1, PRRX2, ETS1, PURA, BACH1, GBX2, MEIS2, BCL6, IRF5, MAFF, HSF2, PBX2, GATA4, CXXC1, ALX4, RFX5, ETV6, DLX4, GATA6, LHX2, FUBP1, TCF7, MYC, RORA, SP4, CTCF, ELF3, ISL2, TBX19, ETV4, TFAP4, ZNF8, TEAD1, MEF2C, SP2, FOSB, KLF12, TF, NFYC, MEF2A, KLF6, NFAT5, PPARG, BACH2, MTF1, RELB, DLX1, ELK4, NR1H3, GMEB2, PPARA, ZNF18, MEIS3, KLF8, REL, TEF, HEY2, HOMEZ, HSF1, NR6A1, ZFP42, CDC5L, NFE2, HBP1, TFDP1, CEBPG, CEBPZ, IRF2, TBP, FOSL1, MAX, TFCP2, HINFP, ETS2, ZNF85, USF1, FOSL2, NRL, FOXO3, CREM, PATZ1, ZFP82, NFIB, KLF3, RARA, OTX1, SP3, RUNX2, NFIA, GLIS2, NFIC, GATA2, RARG, NR1H2, ATF4, MNX1, GRHL1, RXRA, RXRB, ZNF76, SIX2, LYL1, STAT3, LEF1, OLIG1, PAX6, CREB3, SNAI1, FOXK1, MAFG, PRDM4, SMAD2, JUNB, DBP, TAF1, NFYB, CEBPA, SMAD4, MLX, GLI2, IRF7, SMAD3, FOXD1, STAT2, HMGA1, HESX1, ETV3, CEBPB, FOS, MAFK, GLIS3, CENPB, NFYA, ZNF41, CEBPD, PPARD, RREB1, RFX2, ZIC2, OSR2, RUNX1, VAX1, FOXD2, HSF4, PLAG1, E2F5, DLX2, BATF3, NFIL3, E2F4, USF2, SHOX2, CPEB1, ETV5, ETV1, ELF2, TEAD4, MZF1, SOX18, HMGA2, ARNT2, RARB, CREB1, GABPA, MECP2, FOXC1, NR1D1, E4F1, IRF1, HES1, SRF, HNF1B, MEIS1, STAT1, FOXJ3, ATF2, TFE3, CUX1, ATF7, E2F8, NFKB2, SOX4, ELK3, ELK1, MITF, FOXP1, MYNN, KLF4, CLOCK
